Paper: PMC7588043
Gene lists read by software from the paper's tables and supplementary files (Rummagene). Names were converted to human gene symbols, whatever the organism studied; row order is not kept.

Column: ct0c00328.nxml--Unnamed_0
Genes (5): WHRN SLC6A1 HELB NPRL3 MAGEC1
